Paper: PMC11974943
Source: Rummagene, which extracts columns of genes from supplementary tables. Genes are given as human symbols even where the study used another organism, and not in the table's order.

Column: NIHPP2025.03.27.25324777V1-supplement-1.pdf-16-Prioritized_Gene
Genes (25): ADAMTS8, AMPD3, CACNB2, CALCB, CDC123, EBF3, ENTPD1, ETS1, FZD8, GPR158, GUCY1A2, HERC4, HTR3B, HTRA1, INPP5A, MLLT10, MOB2, PRKG1, RGS10, SIK3, SLC25A28, TMEM26, TRUB1, TTC12, VSTM4

Column: NIHPP2025.03.27.25324777V1-supplement-1.pdf-17-Exposure
Genes (76): ABO, ADAMTS13, ADK, ANTXR2, ANXA1, ARFIP1, ATP1B2, BOLA1, CACYBP, CALCB, CBR3, CD209, CD55, CHRDL2, CILP2, COL15A1, COL6A1, CRAT, CTRB2, DNAJB1, DNAJB12, DPT, EFEMP1, ELANE, ENO2, EPHB2, FABP2, FBLN1, FLT4, FUT3, GSTT1, GSTT2B, HSP90B1, HSPA1A, ITIH4, LGALS3, LIMA1, LINGO1, LOXL3, LTBP4, MAP3K3, MAPK9, MCL1, MDH1, MFAP4, MIF, MUSK, NAPG, NEU1, NUDCD3, PAM, PDE5A, PPCS, PPP1R14A, PPP2R5A, PRKCSH, PRPSAP2, PRXL2A, PXDN, PYY, RCN1, RELT, RETN, SCARA5, SEMA3E, SPINT2, THBS1, THBS2, TIMP2, TLE5, TNFSF12, TTL, TXNDC12, USP8, WIF1, XPNPEP1

Column: NIHPP2025.03.27.25324777V1-supplement-1.pdf-18-Exposure
Genes (75): AAMDC, ABO, ADM, AFAP1, AGER, AHNAK2, AKT3, AOC3, AP3B1, APOA1, ARSB, BTD, C2, CAMKK1, CD209, CD302, CD55, CEP170, CHMP1A, CHRDL2, COL15A1, CTF1, DNAJB1, DPT, EBAG9, EFEMP1, ELN, FLT4, GMPR, GPR158, GSTT2B, HEXIM1, HSPA1A, IGHMBP2, IL12B, LAMA4, LPA, LRRC37A2, LYSMD3, MANF, MAPK9, MFAP4, MIF, MINDY1, NCAN, NCF2, NID2, NUCB2, NUDT5, OGA, PAM, PHLDB1, PI16, PKD1, PLXDC2, PPCDC, PPP1R14A, PRKAR2A, PRSS53, RELT, SCARA5, SCARF2, SHBG, SLC4A1, SMARCA2, SPINT2, STX4, SUSD2, TFPI, TNF, TNFRSF6B, TNFSF12, USP28, ZBTB17, ZPR1
